Paper: PMC10152894
Source: Rummagene, which extracts columns of genes from supplementary tables. Genes are given as human symbols even where the study used another organism, and not in the table's order.

Column: v1.xml-Table_1-Locus_Gene
Genes (41): A4GALT, ABO, ARHGAP24, BRCC3, C4BPA, CALCRL, COPZ1, CPS1, ERCC3, F10, F11, F2, FADS1, FGG, FUT2, GIPR, GRK5, HSD3B7, ILRUN, LNPEP, MECOM, MMP24-AS1-EDEM2, PLCG2, QSER1, RCOR1, RFX2, SCARA5, SEC31A, SERPINE2, SLC44A2, SMG6, ST3GAL4, STXBP5, SYN3, TC2N, TENT5C, TSPAN15, VWF, ZFPM1, ZFPM2, ZMIZ1

Column: v1.xml-Table_2-Locus_Gene
Genes (25): AFAP1, AK5, AKIRIN2, ANGPT1, ARHGEF28, ARID1A, CARMIL1, CELSR2, CFDP1, CLMB, COL6A2, DCST2, FAM168A, FCER1G, HSPA4, MLLT10, NDE1, RAB4B, RBFOX1, RBPMS, REST, SNX19, SOX6, TAOK1, ZBTB16
